Paper: PMC10322919
Gene lists read by software from the paper's tables and supplementary files (Rummagene). Names were converted to human gene symbols, whatever the organism studied; row order is not kept.

Column: 41408_2023_862_MOESM2_ESM.xlsx-Supplementary_Table_3-Supplementary_Table_3_Somatic_mutation_rates_comparison_between_study_cohort_and_validation_cohort_I
Caption: figure panels listed above and associated text in the main paper, Supplementary Information and **Supplementary Tables**  Supplementary Tables
Genes (43): TP53 DNMT3A EZH2 RUNX1 FLT3 KIT CEBPA TET2 STAG2 PDS5B GATA2 U2AF1 PRR14L CBL NF1 IDH1 ASXL2 BCOR ZRSR2 ROBO2 SF3B1 RAD21 CSF3R ZNF687 ETV6 BRCC3 PRPF8 BCORL1 CSMD2 KRAS CREBBP IDH2 NPM1 NRAS SRSF2 OTOG JAK2 WT1 SMC3 ASXL1 SMC1A PHF6 TENM2

Column: 41408_2023_862_MOESM2_ESM.xlsx-Supplementary_Table_6-Supplementary_Table_6_Co-occurrence_or_exclusivity_of_the_most_common_somatic_mutations; 41408_2023_862_MOESM2_ESM.xlsx-Supplementary_Table_7-Supplementary_Table_7_Co-occurrence_or_exclusivity_of_the_most_common_somatic_events
Caption: figure panels listed above and associated text in the main paper, Supplementary Information and **Supplementary Tables**  Supplementary Tables
Genes (16): KRAS CEBPA FLT3 ASXL1 NRAS U2AF1 IDH2 TP53 NPM1 RUNX1 STAG2 IDH1 DNMT3A SRSF2 SF3B1 TET2

Column: 41408_2023_862_MOESM1_ESM.pdf-14-50
Caption: likely oncogenic mutations in the study cohort was unchanged (Fig. 1A, B, Supplementary Fig. **2**)  Supplementary Information
Genes (5): GPANK1 C6orf47 PRB3 BAG6 CLIC1

Column: 41408_2023_862_MOESM1_ESM.pdf-37-Gene
Caption: likely oncogenic mutations in the study cohort was unchanged (Fig. 1A, B, Supplementary Fig. **2**)  Supplementary Information
Genes (19): CEBPA DNMT3A U2AF1 NPM1 KRAS MUC16 NRAS FLT3 RUNX1 IDH2 NF1 SF3B1 TTN TET2 STAG2 SRSF2 ASXL1 IDH1 TP53
